Paper: PMC3365132
Source: Rummagene, which extracts columns of genes from supplementary tables. Genes are given as human symbols even where the study used another organism, and not in the table's order.

Column: mv-v18-1289.nxml--Surface_marker
Caption: markers such as SSEA1, Tra-1–60, Tra-1–81, Oct 3/4, Nanog, and Sox2 was also observed. **Table 2**  Immunophenotyping of limbal stromal and corneal stromal cells by FACS analysisCD90CD73CD29CD44CD105CD71CD271HLA-DRCD31CD34CD117CD14CD45ABCG2SSEA-1Tra-1–60Tra-1–81Oct 3/4NanogSox 2
Genes (13): KIT, CD14, ABCG2, CD44, FUT4, ITGB1, TFRC, NGFR, THY1, PTPRC, PECAM1, CD34, NT5E
